Paper: PMC8417714
Gene lists read by software from the paper's tables and supplementary files (Rummagene). Names were converted to human gene symbols, whatever the organism studied; row order is not kept.

Column: Data_Sheet_1.XLSX-TableS3-Supplemental_Table_3_Coeficient_values_for_genes_in_all_spatial_and_time_on_spatial_NMF_models
Caption: but the same pattern of reduced correlation for the A549 model of PRAD E-scores (**Supplementary Table 1**)  Click here for additional data file
Genes (190): CYB561, ERMP1, RAB11FIP1, STAP2, OAS1, ALDH3B2, EPB41L4B, CD46, SPAG1, KRT8, TSPAN1, GRHL3, TSPAN13, SPINT2, SDC4, DDR1, VAMP8, OCLN, RHOD, TPD52, MALL, FGFR3, SSH3, KRT15, PSCA, KLK6, PLS1, EVPL, PLPP2, PYCARD, KRT18, TGFA, FOXA1, LLGL2, PGCKA1, EXPH5, HPGD, EZR, JUP, ITGB4, KRT7, CBLC, CDH3, ELF3, ARHGEF5, PRR15L, LAD1, SLC35A3, SCNN1A, C1orf116, ADGRG1, GDF15, GALNT3, ELMO3, PHLDA2, ATP2C2, SORL1, BSPRY, EPS8L1, IL20RA, SLC37A1, LRRC1, PPFIBP2, GALNT7, SORD, SLC16A5, TOB1, ERBB3, CXADR, SDC1, MANSC1, MUC1, OVOL1, CDS1, DSC2, PPL, SH3YL1, GALE, CORO2A, MAP7, CD2AP, SERINC5, POF1B, MYO1D, KCNK1, SCEL, MGST2, LSR, BIK, VAV3, COMT, TJP2, CEACAM6, ADAP1, AQP3, HDHD3, RBM47, ANXA4, CAMK2N1, IL1RN, TOM1L1, ANXA9, ARHGAP32, PLXNB2, ABHD11, FA2H, DSG2, SLPI, ST14, RABGAP1L, SFN, EPCAM, ICA1, KLF5, RAB20, ESRP1, NQO1, AREG, DTX4, INAVA, MLPH, FXYD3, PTPRF, CD9, AZGP1, TTC39A, ARAP2, CLDN4, TRPM4, DENND2D, GPRC5A, MYO6, ZNF165, MAPK13, ERBB2, ITGB6, XBP1, AP1M2, S100A14, HES1, PLLP, TACSTD2, SLC67A1, SYNGR2, GMDS, PTK6, CNKSR1, RAPGEFL1, ESRP2, ARHGAP8, PKP3, CYP4F3, SH2D3A, F11R, MYO5C, PERP, FAM174B, EHF, MTUS1, IRF6, SPINT1, TJP3, CTSH, MST1R, DSP, GRB7, AKR1B10, GRHL1, EPN3, ARHGDIB, CDH1, NHERF1, OVOL2, TUFT1, EPS8L2, ANK3, ABCC3, CAPN1, FUT3, PRSS8, CLDN7, MPZL2, DHCR24, TMC6, LCN2, ATP1B1, EPHA1, S100P, BLNK, RAB25

Column: Data_Sheet_1.XLSX-TableS3-Unnamed_2
Caption: but the same pattern of reduced correlation for the A549 model of PRAD E-scores (**Supplementary Table 1**)  Click here for additional data file
Genes (98): SAMSN1, DDR2, BAG2, ETV1, MSN, COL6A1, FBLN1, TGFB1I1, ZEB2, SRGN, CLEC2B, ANK2, AKAP12, GLYR1, AXL, CDH2, TPM2, KLF8, UCHL1, MAF, TUBA1A, FERMT2, SERPINE1, AP1S2, MYH10, P3H1, MYL9, CDK14, DSE, TWIST2, SPARC, RECK, DENND5A, GNG11, POPDC3, CYP1B1, AKT3, CSRP2, GPM6B, QKI, VIM, SRPX, CLIC4, WWTR1, CTSK, FHL1, MAFB, PMP22, SFRP1, CRYAB, VCAN, FYN, PLEKHO1, TAGLN, PDGFC, MXRA7, MPDZ, SYNE1, SH2B3, RGS2, SLC2A3, PTX3, CHN1, CALD1, SACS, PCOLCE, POGLUT2, CAVIN1, TWIST1, DPYSL3, CEP170, LHFPL6, LGALS1, SNAI2, FLRT2, DCN, GAS1, C1orf54, NR3C1, TCF4, LOX, HEG1, EMP3, FN1, EFEMP1, GLIPR1, TRPC1, TNS1, C1R, SOAT1, LOXL2, ECM2, GUCY1B1, FAP, CAV1, FSTL1, EVI2A, TUBB6

Column: Data_Sheet_1.XLSX-TableS3-Unnamed_4
Caption: but the same pattern of reduced correlation for the A549 model of PRAD E-scores (**Supplementary Table 1**)  Click here for additional data file
Genes (161): DENND2D, TPD52, S100P, KCNK1, GMDS, ZNF165, CYB561, ANK3, MAPK13, ARHGAP8, PPL, TOB1, PTK6, XBP1, GPRC5A, DSG2, MANSC1, CD2AP, MST1R, SH3YL1, ESRP1, OAS1, MALL, STAP2, INAVA, CAPN1, BSPRY, ARHGEF5, FAM174B, NHERF1, SORL1, PSCA, RABGAP1L, TACSTD2, CDH1, LLGL2, GALE, MUC1, SPINT2, HES1, DDR1, FXYD3, SPINT1, MAP7, GRB7, SLC16A5, KRT8, SLC35A3, RBM47, CAMK2N1, TRPM4, SH2D3A, POF1B, AQP3, EPS8L1, TGFA, RAPGEFL1, TUFT1, MYO5C, MYO6, SDC1, CORO2A, TJP2, EPCAM, CTSH, HDHD3, EHF, KRT7, TSPAN1, PERP, ICA1, SPAG1, EPB41L4B, BIK, FOXA1, LSR, AP1M2, VAV3, ELF3, ARHGAP32, EVPL, MLPH, NQO1, PHLDA2, PKP3, RHOD, GDF15, SSH3, AKR1B10, EZR, HPGD, DSC2, F11R, CLDN7, CDS1, SDC4, CYP4F3, ITGB4, SORD, PLLP, FA2H, CEACAM6, SLC37A1, TMC6, PLS1, ERBB2, KRT18, ERBB3, RAB20, TOM1L1, TTC39A, SERINC5, PPFIBP2, ABHD11, MGST2, SFN, LCN2, PLXNB2, LRRC1, COMT, KRT15, CLDN4, ABCC3, SCNN1A, SLPI, TSPAN13, ANXA4, ITGB6, LAD1, ARHGDIB, RAB25, SYNGR2, GALNT7, CXADR, MTUS1, PRSS8, VAMP8, KLF5, CD46, AREG, CD9, TJP3, GRHL1, PYCARD, DTX4, ATP1B1, DSP, C1orf116, ANXA9, DHCR24, ERMP1, ADAP1, JUP, PTPRF, EPS8L2, MYO1D, ELMO3, RAB11FIP1, OCLN, S100A14, SLC67A1

Column: Data_Sheet_1.XLSX-TableS3-Unnamed_6
Caption: but the same pattern of reduced correlation for the A549 model of PRAD E-scores (**Supplementary Table 1**)  Click here for additional data file
Genes (81): CAV1, MXRA7, FERMT2, GPM6B, FBLN1, LHFPL6, FHL1, CRYAB, DPYSL3, SERPINE1, PLEKHO1, FSTL1, TUBB6, ETV1, BAG2, C1R, PDGFC, SH2B3, DSE, SPARC, VIM, HEG1, FN1, AP1S2, TCF4, TNS1, COL6A1, SLC2A3, RGS2, AKT3, LOXL2, CYP1B1, SFRP1, AKAP12, GLYR1, CSRP2, ZEB2, RECK, QKI, NR3C1, PMP22, GLIPR1, POGLUT2, SNAI2, MYL9, CHN1, SRPX, CDH2, SRGN, LGALS1, FLRT2, TRPC1, SACS, EFEMP1, MSN, UCHL1, CTSK, SOAT1, ANK2, TWIST2, CAVIN1, POPDC3, CEP170, TUBA1A, CLEC2B, MAF, WWTR1, TPM2, GNG11, VCAN, SYNE1, TGFB1I1, CALD1, TAGLN, DENND5A, MPDZ, MYH10, AXL, PCOLCE, CLIC4, EMP3

Column: Data_Sheet_1.XLSX-TableS3-Unnamed_8
Caption: but the same pattern of reduced correlation for the A549 model of PRAD E-scores (**Supplementary Table 1**)  Click here for additional data file
Genes (172): DTX4, S100A14, PRR15L, SLC16A5, GRB7, RAB11FIP1, OAS1, VAMP8, TSPAN13, ARAP2, CDH1, GMDS, PTPRF, SORL1, TMC6, EPCAM, SLPI, SPINT1, ITGB4, ADGRG1, ABHD11, CD9, LSR, LRRC1, CAPN1, PLPP2, TOM1L1, MUC1, PGCKA1, HDHD3, ELMO3, ERBB2, MLPH, DHCR24, MPZL2, SPINT2, GDF15, CYB561, SLC67A1, CNKSR1, MAPK13, TRPM4, DENND2D, TOB1, EPS8L1, STAP2, PKP3, AP1M2, LAD1, ERMP1, MYO6, FOXC2, SYNGR2, SH3YL1, KLF5, GALNT3, ARHGAP8, EHF, PYCARD, HPGD, TJP2, CXADR, CBLC, AZGP1, PPFIBP2, PLS1, AQP3, CD46, IL1RN, SORD, SSH3, EZR, OVOL1, NQO1, ELF3, ARHGDIB, KRT15, SCEL, ITGB6, MYO5C, KRT8, SH2D3A, CTSH, MANSC1, SPAG1, CDS1, CLDN7, LLGL2, MALL, BIK, DDR1, IRF6, DSC2, PLLP, RBM47, ERBB3, S100P, EVPL, KCNK1, ADAP1, TSPAN1, FGFR3, FXYD3, JUP, RAB25, DSG2, TPD52, SDC1, EPB41L4B, PPL, GRHL3, MAP7, ST14, MTUS1, CAMK2N1, RAPGEFL1, AREG, PSCA, EPHA1, ARHGEF5, GPRC5A, ABCC3, EPS8L2, SERINC5, CDH3, MGST2, ESRP2, KRT7, TUFT1, VAV3, SLC37A1, CD2AP, OVOL2, XBP1, PRSS8, C1orf116, SLC35A3, F11R, GALE, ARHGAP32, NHERF1, CORO2A, MST1R, EXPH5, ZNF165, ANK3, CLDN4, MYO1D, RHOD, FAM174B, SDC4, GRHL1, ESRP1, RAB20, KRT18, COMT, PERP, RABGAP1L, TACSTD2, ICA1, OCLN, SFN, HES1, PHLDA2, SCNN1A, ANXA4, TGFA, DSP, PLXNB2, ATP1B1, INAVA, GALNT7

Column: Data_Sheet_1.XLSX-TableS3-Unnamed_10; Data_Sheet_1.XLSX-TableS3-Unnamed_14
Caption: but the same pattern of reduced correlation for the A549 model of PRAD E-scores (**Supplementary Table 1**)  Click here for additional data file
Genes (115): GEM, P3H1, TWIST2, AKAP12, SRGN, NR3C1, NUAK1, IFFO1, MPDZ, AKT3, GFPT2, TGFB1I1, KLF8, BICC1, MXRA7, AXL, LGALS1, SOAT1, CSRP2, WWTR1, FBN1, FBLN1, FSTL1, PDGFC, SDC2, HEG1, CLEC2B, PCOLCE, GNG11, CXCR4, BAG2, FHL1, GUCY1B1, LHFPL6, SFRP1, EMP3, PLEKHO1, LOXL2, CDK14, AP1S2, CEP170, MAP1B, SH2B3, TNC, VIM, SACS, GLIPR1, POGLUT2, MYH10, QKI, COL5A2, PMP22, TCF4, VCAN, SPOCK1, CHN1, MAFB, DDR2, SYNE1, CAV1, JAM3, MSN, CALD1, CAVIN1, FYN, ZEB1, GLYR1, TUBA1A, TNS1, SPARC, CRYAB, CTSK, GAS1, MYL9, C1S, EFEMP1, UCHL1, CDH2, COL6A1, TWIST1, DCN, RGS2, SNAI1, FN1, SERPINE1, FAP, CYP1B1, RECK, ETV1, TUBB6, TPM2, PTX3, C1R, FERMT2, LOX, SNAI2, SLC2A3, ZCCHC24, DSE, POPDC3, EVI2A, TAGLN, DENND5A, SAMSN1, GPM6B, SRPX, MMP2, ZEB2, FLRT2, TRPC1, MAF, WIPF1, CLIC4, DPYSL3, C1orf54

Column: Data_Sheet_1.XLSX-TableS3-Unnamed_12
Caption: but the same pattern of reduced correlation for the A549 model of PRAD E-scores (**Supplementary Table 1**)  Click here for additional data file
Genes (150): RHOD, TOM1L1, PKP3, ABHD11, RAB25, SFN, TSPAN1, KRT18, SSH3, KRT15, BIK, PRSS8, GRHL1, HES1, PLXNB2, ATP1B1, PPFIBP2, SERINC5, MGST2, JUP, EPCAM, TACSTD2, DENND2D, MTUS1, PLS1, VAV3, PLLP, ICA1, ARHGEF5, MST1R, RAB11FIP1, ZNF165, GDF15, ITGB6, LLGL2, SPAG1, DDR1, INAVA, MYO5C, PSCA, HDHD3, CTSH, OAS1, HPGD, TJP2, MALL, FAM174B, TGFA, ANXA4, MAPK13, MAP7, MYO1D, CD46, CD9, GALNT7, ELMO3, PTPRF, TPD52, EVPL, AREG, CAPN1, SH3YL1, COMT, CAMK2N1, TRPM4, DHCR24, CORO2A, ERBB2, VAMP8, CLDN4, DSC2, CD2AP, MYO6, LRRC1, TUFT1, FXYD3, SLC37A1, SYNGR2, GRB7, DTX4, CDH1, PPL, CDS1, RBM47, GALE, ABCC3, XBP1, EHF, LAD1, F11R, C1orf116, SDC1, S100P, ARHGDIB, EPS8L1, GMDS, RAB20, PERP, DSP, ELF3, RAPGEFL1, AQP3, ARHGAP8, DSG2, PYCARD, CXADR, CYB561, SDC4, SLPI, FOXC2, ADAP1, NHERF1, TOB1, KRT8, SORL1, NQO1, ITGB4, SCNN1A, SORD, S100A14, SLC67A1, TSPAN13, LSR, EPS8L2, ESRP1, EPB41L4B, MUC1, SPINT1, AP1M2, MANSC1, GPRC5A, SPINT2, KCNK1, ARHGAP32, EZR, STAP2, ERMP1, ANK3, SH2D3A, CLDN7, OCLN, KRT7, MLPH, SLC16A5, TMC6, RABGAP1L, PHLDA2, SLC35A3, KLF5, ERBB3
